Paper: PMC8485619
Source: Rummagene, which extracts columns of genes from supplementary tables. Genes are given as human symbols even where the study used another organism, and not in the table's order.

Column: MDC3-8-1140-s002.xlsx-rare_hom_variants-gene; MDC3-8-1140-s002.xlsx-rare_hom_variants-gene_id
Caption: Table S3. Rare homozygous and compound heterozygous variants found in the proband from exome sequencing. Available as a separate excel file  Click here for additional data file
Genes (16): ADCY5 CD300H FAT4 GOLGA6L4 HYDIN LOC102723475 MUC4 MYO15B PTPN21 STXBP5L TRPC3 USP17L4 VN1R4 ZBTB4 ZNF593OS ZNF641

Column: MDC3-8-1140-s002.xlsx-rare_hom_variants-symbol
Caption: Table S3. Rare homozygous and compound heterozygous variants found in the proband from exome sequencing. Available as a separate excel file  Click here for additional data file
Genes (15): ADCY5 CD300H FAT4 GOLGA6L4 HYDIN LOC102723475 MUC4 MYO15B PTPN21 STXBP5L TRPC3 USP17L4 VN1R4 ZBTB4 ZNF641

Column: MDC3-8-1140-s002.xlsx-rare_hom_variants-hgnc_id
Caption: Table S3. Rare homozygous and compound heterozygous variants found in the proband from exome sequencing. Available as a separate excel file  Click here for additional data file
Genes (14): ADCY5 CD300H FAT4 GOLGA6L4 HYDIN MUC4 MYO15B PTPN21 STXBP5L TRPC3 USP17L4 VN1R4 ZBTB4 ZNF641

Column: MDC3-8-1140-s002.xlsx-rare_hom_variants-spliceai_pred_symbol
Caption: Table S3. Rare homozygous and compound heterozygous variants found in the proband from exome sequencing. Available as a separate excel file  Click here for additional data file
Genes (11): ADCY5 FAT4 GOLGA6L4 HYDIN MUC4 PTPN21 STXBP5L USP17L4 VN1R4 ZBTB4 ZNF641
